Paper: PMC7089013
Gene lists read by software from the paper's tables and supplementary files (Rummagene). Names were converted to human gene symbols, whatever the organism studied; row order is not kept.

Column: 11427_2016_202_MOESM3_ESM.xls-Sheet1-Table_S3_The_primers_used_for_the_amplification_of_target_genes
Caption: Table S3, The primers used for the amplification of target genes
Genes (5): MYBPC2 NFKB2 PTPRC TNNC2 TPM1
